Source: Rummagene, which extracts columns of genes from supplementary tables. Genes are given as human symbols even where the study used another organism, and not in the table's order.

Genes (20): ABL1, AR, CAT, CDK5, CDK5R1, CYP2E1, GDPD5, GSR, MAP3K5, MYC, PRDX2, PRDX5, PTEN, SESN1, SESN2, SOD1, SRXN1, TLR4, TXN, TXNRD1
Column: 41420_2023_Article_1720.nxml--Name
Caption: used the tumor immune estimation resource (TIMER) database (http://cistrome.dfci.harvard.edu/TIMER/) to analyze the difference in PRDX**1**  Top 20 PRDX1-related genesSRXN1TXNPRDX5PTENTLR4ARABL1MAP3K5MYCSOD1PRDX2CATSESN2CDK5CDK5R1TXNRD1GSRSESN1GDPD5CYP2E1

Paper: PMC10676359
